Paper: PMC8650315
Source: Rummagene, which extracts columns of genes from supplementary tables. Genes are given as human symbols even where the study used another organism, and not in the table's order.

Column: fgene-12-730141.nxml--Gene_name
Caption: HCC patients, including FKBP6, CWC27, PPIH, FKBP10, PPIL2, FKBP1A, PPIL1, FKBP9, FKBP14, and PPIA (**Table 1**)  Prognostic values of 16 PPIase genesFKBP6CWC27PPIBFKBP11PPIHPPIAL4AFKBP10PPIL2FKBP1APPIL1FKBP9FKBP14PPIAPPICNKTRPPIL3
Genes (16): CWC27, FKBP10, FKBP11, FKBP14, FKBP1A, FKBP6, FKBP9, NKTR, PPIA, PPIAL4A, PPIB, PPIC, PPIH, PPIL1, PPIL2, PPIL3
